Paper: PMC7974897
Gene lists read by software from the paper's tables and supplementary files (Rummagene). Names were converted to human gene symbols, whatever the organism studied; row order is not kept.

Column: jcav12p2295.nxml--Gene
Caption: Table **1**  Genetic alterations and possible molecular targets in ovarian clear cell carcinomaARID1APIK3CAPTENKRASPPP2R1AHNF1βBRCA1/2
Genes (5): ARID1A KRAS PIK3CA PPP2R1A PTEN
